Paper: PMC13609750
Source: Rummagene, which extracts columns of genes from supplementary tables. Genes are given as human symbols even where the study used another organism, and not in the table's order.

Column: v1.xml-Table_1-Unnamed_0
Genes (7): ACTB, GAPDH, S100G, THBD, TLR4, TRPV6, VDR
